Paper: PMC7387246
Source: Rummagene, which extracts columns of genes from supplementary tables. Genes are given as human symbols even where the study used another organism, and not in the table's order.

Column: 41375_2020_Article_854.nxml--Hsa21_genes
Caption: genetically engineered iPSCs, partially trisomic animal models and characterization of cases with segmental trisomy **2**  List of Hsa21 genes that have a potential role in DS-leukemiaERGETS2RUNX1DYRK1ARCAN1HMGN1CHAF1BmiR-125b-2IFN-genes: IFNAR1, IFNAR2, IFNGR2 and IL10RB
Genes (7): CHAF1B DYRK1A ERG ETS2 HMGN1 RCAN1 RUNX1
